Paper: PMC4024120
Source: Rummagene, which extracts columns of genes from supplementary tables. Genes are given as human symbols even where the study used another organism, and not in the table's order.

Column: 1750-1172-9-59.pdf-8-CC
Genes (11): BBS9, C12orf57, C2, C3, C4A, C5, C6, C7, C9, PLAC8, SUPT20H

Column: 1750-1172-9-59.pdf-8-GENE
Genes (16): ARSA, ARSB, CLN3, CTSA, FUCA1, GALNS, GLB1, GNPTAB, GUSB, NAGLU, NEU1, NPC1, SGSH, SLC17A5, SMPD1, TPP1

Column: 1750-1172-9-59.pdf-9-NGS-LSD
Genes (8): CLN3, CLN5, CLN6, CLN8, CTSD, IDUA, MFSD8, NPC2

Column: 1750-1172-9-59.pdf-10-GENE
Genes (13): ARSA, ARSB, CLN3, CLN5, CLN6, CLN8, GLB1, GNPTAB, HEXA, IDS, IDUA, MFSD8, NPC2

Column: 1750-1172-9-59.pdf-11-Gene
Genes (19): ASAH1, CLN3, CLN5, CLN6, GAA, GALNS, GNPTG, HYAL1, IDS, IDUA, MAN2B1, MANBA, MFSD8, NAGA, NEU1, NPC1, SGSH, SMPD1, TPP1
